Gene lists read by software from the paper's tables and supplementary files (Rummagene). Names were converted to human gene symbols, whatever the organism studied; row order is not kept.

Genes (929): AARS2, ABCB7, ABCC6, ABCC8, ABLIM2, ABRA, ABTB2, ACADS, ACADVL, ACKR5, ACOT11, ACP7, ACSF3, ACSL3, ACSL4, ACTN1, ADAM19, ADAMTS14, ADAMTS16, ADAMTS2, ADCY1, ADCY3, ADCY4, ADGRD1, ADGRL1, ADORA1, ADRA1B, AFDN, AFF2, AFF4, AGK, AGRN, AJAP1, AKAP12, AKAP8, ALOX5AP, ALPK2, ALS2CL, ALX4, AMER1, AMIGO3, AMTN, ANK1, ANKS1A, ANO1, ANO2, ANO7, ANPEP, ANTXR1, AP3B2, APBA3, APBB2, APOBEC2, APOC3, ARAF, ARFGAP1, ARFGAP3, ARHGAP21, ARHGAP31, ARHGDIG, ARHGEF10, ARHGEF11, ARHGEF17, ARHGEF19, ARID1A, ARL1, ARNT, ARSG, ASB11, ASB2, ASB9, ASCC3, ATCAY, ATG7, ATP10A, ATP13A2, ATP2B2, ATP2C1, ATP4A, ATP6AP1, ATP6AP2, ATP6V1H, ATP7A, ATRN, ATXN7L2, AUTS2, AXIN2, B4GALNT2, BAG3, BARD1, BARHL2, BBS7, BCAN, BCDIN3D, BCORL1, BICRAL, BIRC5, BLM, BLVRB, BMX, BRD1, BRD9, BRPF3, BRWD1, BTK, C19orf44, C1QC, C1orf159, C22orf23, C7orf57, CA5A, CAAP1, CABIN1, CACNA1A, CACNA1B, CACNA1C, CACNA1F, CACNA1S, CACNB1, CAMKK2, CAMTA2, CAPN10, CAPN3, CARD10, CARD14, CARD19, CARNS1, CARS2, CATIP, CBY2, CCDC116, CCDC183, CCDC191, CCDC22, CCDC30, CCDC40, CCDC61, CCDC80, CCDC88C, CCP110, CD248, CDC14A, CDH2, CDH6, CDH8, CDK10, CDK16, CDK17, CECR2, CENPM, CERCAM, CERS1, CFAP45, CFAP69, CHAF1A, CHD3, CHD7, CHFR, CHMP7, CLASRP, CLCN7, CLIP3, CLNK, CLSTN1, CLUH, CMPK1, CMYA5, CNKSR1, CNNM1, CNNM3, CNOT12, CNOT4, COL5A3, COL7A1, COP1, CRACR2A, CREB3L2, CREBL2, CRELD2, CRLF1, CRTC2, CSAD, CSF1R, CSK, CSPG5, CSTF1, CTBP1, CTNND2, CUX2, CYREN, D2HGDH, DAPK1, DBH, DBR1, DCLK2, DDIT4, DDIT4L, DDR2, DDRGK1, DDX11, DDX42, DDX49, DDX50, DEDD2, DEF8, DENND1C, DEPDC1, DGAT2L6, DGKD, DHX30, DHX38, DISP1, DLGAP2, DMTN, DNAH17, DNAH9, DNAJA3, DNAJC11, DNAJC13, DNASE2, DNMT3B, DNMT3L, DOCK6, DPT, DRC12, DRC5, DRP2, ECH1, EEA1, EFCC1, EFR3A, EFR3B, EGFLAM, EGR4, ELAC2, ELF4, ELOVL2, EML2, ENOX2, EPB41L4B, EPHA2, EPHA8, EPHB4, EPN1, ERC1, ERCC2, ERCC6L, ERN2, ETFB, EVA1A, F10, F11R, FADS6, FAM114A2, FAM53C, FAM78A, FASTKD4, FBXL12, FBXO11, FBXO5, FBXW7, FDXR, FES, FEZ2, FGD1, FGF18, FGF19, FHIP1A, FITM1, FITM2, FLAD1, FLII, FNDC1, FNDC8, FOS, FOSB, FOXA3, FOXRED2, FPGS, FRMD8, FSD2, FUS, FZD1, GABBR2, GADD45A, GADL1, GALNT16, GANAB, GARIN1B, GARRE1, GAS6, GATA2, GATB, GCM2, GDPD2, GDPD5, GFM2, GFRA2, GGT7, GIGYF1, GLMP, GLYR1, GNB5, GNPNAT1, GOLGA3, GOLM1, GON4L, GPATCH11, GPC3, GPM6B, GRID2IP, GRIK4, GRM4, GRN, GSN, GTF3C1, GTPBP3, HACD4, HACL1, HDAC10, HEATR9, HECTD4, HELZ, HEMK2, HEPH, HEXIM1, HGD, HIC2, HID1, HIGD1B, HIVEP3, HK3, HNRNPL, HOOK2, HOXA2, HPN, HPS1, HS1BP3, HSD11B2, HSD17B3, HSD17B4, HSD3B7, IARS2, IBTK, IDS, IGDCC3, IGF1R, IGF2R, IGLON5, IGSF3, IKBKG, IL17F, IL1RAP, IL38, ILRUN, IMPA1, IMPACT, INO80B, INO80D, IPO8, IQGAP3, IQUB, ITGA11, ITGB5, ITPR3, IVD, JAK3, JAKMIP3, JAM3, JARID2, JAZF1, KATNB1, KAZN, KCNA6, KCNH4, KCNH6, KCNJ3, KCNQ3, KCTD21, KDM3A, KDM7A, KIAA0232, KIAA1614, KIF1A, KIF26B, KLC2, KLF15, KLHDC8B, KLHL14, KMO, KMT2B, KNDC1, KNL1, KRABD3, LAD1, LAMA2, LAMC3, LAT, LBR, LCP1, LDLR, LHPP, LHX2, LIN28B, LLGL2, LMAN1L, LMF1, LONP1, LONRF3, LRP8, LRRC56, LRRC72, LRSAM1, LRWD1, LTBP3, LTBP4, LURAP1, LYPLA2, LZTR1, MAG, MAGI1, MAL, MAML2, MAN2B1, MAOB, MAP3K11, MAP3K14, MAP4K1, MAP7D1, MBD5, MBOAT4, MCF2L, MCHR1, MED14, MED25, MED29, MEFV, MEGF8, MELTF, MEOX2, MEP1A, METRNL, MGRN1, MGST2, MICAL1, MIDEAS, MIEF1, MIEN1, MIER2, MIOX, MLST8, MMP25, MOK, MOV10L1, MPL, MPND, MPPE1, MROH1, MROH5, MROH7, MRPL13, MRPL21, MRPL28, MRPL46, MRPS27, MRPS9, MRTFA, MRTFB, MST1R, MTA2, MTHFSD, MTMR3, MUC13, MUS81, MYBL2, MYCBPAP, MYO10, MYO15A, MYO18A, MYO1G, MYO6, MYO9B, MYOD1, MYOM3, N4BP3, NAA38, NAB1, NADSYN1, NAGPA, NALCN, NAT9, NAV2, NBEAL2, NDST1, NDUFA2, NDUFV1, NECTIN1, NELFA, NELFB, NEURL4, NFIL3, NHERF4, NHS, NID1, NIP7, NIPAL3, NLGN3, NOC2L, NOL3, NOLC1, NOP16, NOP53, NOTUM, NR1D1, NR2C1, NRG2, NUDC, NUDT12, NUMA1, NUP214, NVL, NYAP2, ODAD3, ONECUT1, OSBPL2, OSBPL7, OTOG, OXR1, P2RY10, PAK4, PAK6, PALD1, PAPSS1, PAQR8, PARP1, PASK, PAX5, PCDH1, PCLO, PCNT, PCNX2, PDCD11, PDE2A, PDE4A, PDE6B, PDGFB, PDGFRB, PENK, PER1, PER2, PFAS, PGPEP1, PHACTR1, PHF19, PHF2, PHLDB1, PHRF1, PHYHIPL, PIF1, PIH1D1, PIK3CB, PIM2, PIP5KL1, PITPNC1, PKD1L1, PKMYT1, PLA2G6, PLAGL1, PLAUR, PLCD3, PLD2, PLEKHA6, PLEKHG5, PLEKHG6, PLEKHM2, PLEKHN1, PLK4, PLOD1, PLXNA1, PLXNA2, PNOC, PODXL2, POGZ, POLD2, POLQ, POLR1A, POLR3D, POMGNT2, POMT1, POU2AF1, PPARA, PPEF1, PPFIA3, PPFIBP1, PPM1D, PPP1R13B, PPP1R16A, PPP3CB, PPP6R2, PQBP1, PRCC, PRDM11, PRDM13, PREX1, PREX2, PRKAA2, PRKAR2B, PRKCB, PRMT2IP, PROS1, PRPF18, PRPF38B, PRRC2B, PRSS36, PRX, PTCH1, PTGFRN, PTHLH, PTPA, PTPN14, PUS1, PWP2, PXMP2, QRICH2, R3HDM4, RAB11FIP4, RAB20, RAB37, RABGGTA, RANBP10, RAPGEF1, RAPGEFL1, RASA1, RASGEF1C, RBM14, RBM28, RBM34, RBM41, RBM47, RCSD1, RDH10, RECQL5, RELCH, RENBP, RET, RETREG3, RETSAT, RFFL, RFX4, RGS2, RIBC2, RILPL1, RIMBP2, RIN3, RIPOR2, RIPOR3, RLBP1, RNF144A, RNF215, RNF44, ROM1, RPL8, RPRD2, RPS6KA1, RPS6KB1, RPTN, RRM1, RRP12, RSAD2, RUFY4, RUNDC3A, SALL1, SALL2, SARDH, SART3, SASH3, SATB2, SAXO4, SCAF4, SCAI, SCFD2, SCN4B, SCN5A, SCNN1B, SCUBE1, SDAD1, SEC14L5, SEC16A, SEC24D, SEMA4A, SEMA4D, SEMA5B, SERAC1, SERBP1, SERHL2, SERINC5, SESN1, SETD1A, SETD3, SF1, SFI1, SGIP1, SGSH, SH2D7, SH3BP1, SH3BP4, SH3GLB2, SH3PXD2A, SHANK3, SHROOM4, SIAH3, SIGLEC1, SIM2, SIRAL2, SKOR1, SLC12A3, SLC12A5, SLC12A9, SLC16A2, SLC25A42, SLC25A53, SLC29A2, SLC29A3, SLC2A9, SLC34A1, SLC38A8, SLC39A1, SLC39A3, SLC43A1, SLC45A2, SLC45A3, SLC4A11, SLC4A3, SLC67A2, SLC6A14, SLC6A19, SLC6A7, SLC8B1, SLC9A3, SLCO5A1, SLIT3, SLX4, SMCR8, SMDT1, SMURF1, SNAPC3, SNRNP70, SNX1, SORBS1, SOX13, SOX5, SPACA9, SPDEF, SPEF1, SPEF2, SPMAP1, SPTB, SPTBN4, SPTLC2, SRC, SREBF1, SRSF1, SRSF4, SSUH2, ST18, STAB1, STAG2, STAP2, STARD8, STOML1, STRN4, STXBP5L, SUFU, SULF2, SULT2B1, SULT4A1, SUPT5H, SUPT6H, SUSD2, SYNE3, SYTL4, SYTL5, SYVN1, TACC2, TADA1, TAOK2, TBC1D10B, TBC1D16, TBC1D17, TBC1D25, TBC1D2B, TBC1D5, TBC1D8B, TBC1D9B, TBCB, TBP, TCF21, TCFL5, TEAD3, TEDC2, TENM1, TENM2, TENM3, TENM4, TET3, TFE3, TFIP11, TFR2, TG, TGFB1I1, TGM2, TICRR, TIE1, TINAGL1, TJAP1, TKT, TLN2, TMC3, TMCC1, TMEM131, TMEM182, TMEM234, TMEM255B, TMEM266, TMEM268, TMEM62, TMEM63A, TMEM72, TMEM79, TMEM8B, TMPRSS6, TNKS, TNKS2, TNR, TNRC6C, TNS3, TOR3A, TPO, TRAF2, TRAF4, TRAK1, TRANK1, TRAPPC10, TRAPPC8, TRIM36, TRIO, TRIT1, TRMT6, TRPC6, TSKU, TSR2, TTBK1, TTC19, TTC38, TTC7B, TTLL12, TUBGCP2, TXNDC11, TXNL4A, UBE2G2, UBR4, UBR5, UBXN11, UNC13A, UNC45A, UNC5A, UQCC2, USF1, USP11, USP30, USP5, UTP20, VAV2, VDR, VEGFD, VGLL4, VIL1, VIPR2, VMO1, VPS13B, VPS26C, VPS8, VSIG4, VXN, WASF2, WDR24, WDR62, WDR72, WDR81, WDR90, WDR91, WHRN, WNK2, WNK4, WRAP73, XDH, XK, YAP1, YIPF2, YJU2B, ZAP70, ZBTB3, ZBTB48, ZC2HC1C, ZC3H13, ZCCHC4, ZDHHC18, ZDHHC8, ZFC3H1, ZFHX2, ZFHX4, ZFYVE28, ZMIZ1, ZMYM3, ZMYND8, ZNF385B, ZNF395, ZNF408, ZNF446, ZNF507, ZNF521, ZNF536, ZNF592, ZNF609, ZNF827, ZNF831, ZSWIM2, ZSWIM8, ZYG11A
Column: 13059_2015_837_MOESM3_ESM.xlsx-Datasheet_S5a-Gene_symbol

Genes (92): ABAT, ACSL4, ADAMTS2, ADCY7, AFG2A, AKAP4, ARSA, ATP2B2, AXL, B4GALNT1, BCAP31, BIRC3, BMP15, CCT5, CCT6A, CELF3, CHD5, CRTAP, CYP27B1, DAZAP1, DDR1, DEAF1, DHH, DHODH, DNAH9, DNAJA1, DRC7, EIF2B5, ERCC1, ESPL1, ETV5, FOSL1, GGT1, HERC2, HMGB2, HTT, IL12B, IMMP2L, INHBB, JUP, KDM1B, KLHDC3, KPNA6, KRT9, LCN6, LIN28A, MARF1, MLH1, MND1, MOS, MOV10L1, MST1R, MTOR, NOS3, NPAS1, P2RX1, PAQR8, PATZ1, PAX5, PCYT1B, PIM2, PLA2G6, PRDX4, PYGO2, RGS2, RPS6KB1, RSPO1, SERPINF1, SLIRP, SLIT3, SMC1A, SMO, SPAG4, SPIN1, SRC, STAG2, STAT5A, STX2, TERB1, TK1, TMED2, TMF1, TRIM36, TSNAX, TSSK2, TSSK6, TTLL5, TUBGCP3, UBC, USP9X, VDR, VMO1
Column: 13059_2015_837_MOESM3_ESM.xlsx-Datasheet_S6-Gene_name

Genes (20): AFG2A, CABS1, DPEP3, KIT, MORC1, NLRP14, NUP210L, PIWIL3, PIWIL4, PLCZ1, PLPP1, SLC26A3, SLC26A8, SPEF2, TCP11, TDRD9, TEX12, TEX14, TRIM36, WDR33
Column: 13059_2015_837_MOESM3_ESM.xlsx-Datasheet_S8-Common_gene_name_of_human_ortholog

Paper: PMC4676127
